Paper: PMC6961942
Source: Rummagene, which extracts columns of genes from supplementary tables. Genes are given as human symbols even where the study used another organism, and not in the table's order.

Column: pone.0227408.s001.xls-Gene_Table-Unnamed_3; pone.0227408.s001.xls-Test_Sample_Data-Symbol; pone.0227408.s001.xls-Control_Sample_Data-Symbol; pone.0227408.s001.xls-Results-Symbol; pone.0227408.s001.xls-Scatter_Plot-Unnamed_10; and 5 more
Caption: 84 genes were evaluated to provide readouts for a range of signaling transduction pathways (**S1 Appendix**)  Gene expression readouts of signaling pathways in pepsin-treated FaDu cells.(XLS)  Click here for additional data file
Genes (89): ACSL3 ACSL4 ACSL5 ACTB ADM ARNT ATF4 AXIN2 B2M BAX BBC3 BCL2 BCL2A1 BCL2L1 BIRC3 BMP2 BMP4 BTG2 CA9 CCL5 CCN4 CCND1 CCND2 CDKN1A CDKN1B CEBPD CPT2 CSF1 DAB2 EGFR EMP1 EPO FABP1 FAS FCER2 FOSL1 FTH1 GADD45A GADD45B GAPDH GATA3 GCLC GCLM GSR HERPUD1 HES1 HES5 HEY1 HEY2 HEYL HMOX1 HPRT1 ICAM1 ID1 IFNG IFRD1 IRF1 JAG1 LDHA LFNG LRG1 MCL1 MMP7 MYC NOTCH1 NQO1 OLR1 PCNA PPARD PTCH1 RB1 RPLP0 SERPINE1 SLC27A4 SLC2A1 SOCS3 SORBS1 SQSTM1 STAT1 TNF TNFSF10 TXN TXNRD1 VEGFA WNT1 WNT2B WNT3A WNT5A WNT6

Column: pone.0227408.s001.xls-Choose_Housekeeping_Genes-Housekeeping_Gene_Symbol; pone.0227408.s001.xls-Choose_Housekeeping_Genes-Housekeeping_Gene_Symbol_1
Genes (5): ACTB B2M GAPDH HPRT1 RPLP0

Column: pone.0227408.s001.xls-Volcano_Plot-Unnamed_11; pone.0227408.s001.xls-Volcano_Plot-Unnamed_253
Genes (84): ACSL3 ACSL4 ACSL5 ADM ARNT ATF4 AXIN2 BAX BBC3 BCL2 BCL2A1 BCL2L1 BIRC3 BMP2 BMP4 BTG2 CA9 CCL5 CCN4 CCND1 CCND2 CDKN1A CDKN1B CEBPD CPT2 CSF1 DAB2 EGFR EMP1 EPO FABP1 FAS FCER2 FOSL1 FTH1 GADD45A GADD45B GATA3 GCLC GCLM GSR HERPUD1 HES1 HES5 HEY1 HEY2 HEYL HMOX1 ICAM1 ID1 IFNG IFRD1 IRF1 JAG1 LDHA LFNG LRG1 MCL1 MMP7 MYC NOTCH1 NQO1 OLR1 PCNA PPARD PTCH1 RB1 SERPINE1 SLC27A4 SLC2A1 SOCS3 SORBS1 SQSTM1 STAT1 TNF TNFSF10 TXN TXNRD1 VEGFA WNT1 WNT2B WNT3A WNT5A WNT6
